Paper: PMC5222743
Source: Rummagene, which extracts columns of genes from supplementary tables. Genes are given as human symbols even where the study used another organism, and not in the table's order.

Column: v1.xml-Table_3-PIDD_gene_involved
Genes (9): NCF1, DOCK8, IKZF1, MYB, FANCA, IL7R, SMARCAL1, PGM3, MAGT1
